Paper: PMC11167047
Gene lists read by software from the paper's tables and supplementary files (Rummagene). Names were converted to human gene symbols, whatever the organism studied; row order is not kept.

Column: 41420_2024_2056_MOESM1_ESM.pdf-0-Kinase
Genes (30): AKT3, MAP3K5, BRSK1, ABL2, BMPR1A, CAMK2G, AKT1, ALK, AXL, AKT2, ACVR2B, BRAF, BTK, BMX, TNK2, ACVRL1, NUAK1, CAMK2B, BRSK2, CAMK1D, BLK, BUB1B, ACVR1, ABL1, CAMK2D, BMPR1B, ACVR2A, PTK6, ACVR1B, CAMK2A

Column: 41420_2024_2056_MOESM1_ESM.pdf-161-inhibited
Genes (6): CDK5, CDK1, CDK2, CDK6, CDK9, CDK4
